Paper: PMC11148276
Gene lists read by software from the paper's tables and supplementary files (Rummagene). Names were converted to human gene symbols, whatever the organism studied; row order is not kept.

Column: fonc-14-1394552.nxml-Table_1-Gene
Genes (21): CSDE1 DLST DNMT3A EPAS1 FH GOT2 KIF1B MAML3 MAX MDH2 MEN1 NF1 RET SDHA SDHAF2 SDHB SDHC SDHD SLC25A11 TMEM127 VHL
